Gene lists read by software from the paper's tables and supplementary files (Rummagene). Names were converted to human gene symbols, whatever the organism studied; row order is not kept.

Genes (1118): ABCA12 ABCA7 ABCC6 ABCC9 ABCG8 ABHD1 ABHD18 ABHD2 ABI3BP ABLIM2 ABLIM3 ABR ACAA1 ACADVL ACCSL ACKR2 ACLY ACP2 ACSL6 ACSS2 ACVRL1 ADAM10 ADAM33 ADAMTSL4 ADAP2 ADCY10 ADCYAP1R1 ADGRD1 ADGRE2 ADGRG1 ADH7 ADM ADPRHL1 ADRA2B AFAP1 AFF3 AGK AGL AGO1 AGR2 AHCYL2 AK4 AKAP4 AKAP6 AKAP8L AKT2 AKTIP ALDH1A2 ALDH7A1 ALDOB ALDOC AMN1 AMT ANAPC10 ANKRD2 ANKRD36 ANKS6 ANO4 AP1B1 AP2M1 APC2 APCS APOBEC4 APOO APTX AQP1 ARF1 ARFGAP1 ARFGAP2 ARG1 ARHGAP30 ARHGAP4 ARHGAP9 ARHGEF16 ARID1A ARIH2 ARL1 ARMC6 ARMS2 ARSG ASAH1 ASAP3 ASCL1 ASGR1 ASL ASS1 ATF2 ATF3 ATF7-NPFF ATG101 ATG13 ATG9B ATP5PB ATP6AP2 ATP6V1H ATP7A ATP8B4 AURKC AXDND1 AZI2 B3GALNT1 B9D1 BCAN BCL11B BCL2L11 BCL2L14 BDKRB1 BECN1 BHLHE22 BIRC7 BIVM BLOC1S6 BMAL1 BMPR1B BRINP3 BSCL2 BTBD3 BTD BTN2A2 C11orf21 C12orf56 C16orf54 C16orf86 C17orf67 C1RL C2 C21orf91 C8orf33 C8orf34 C8orf89 CA7 CABCOCO1 CABYR CACNA1C CACNA2D3 CALCA CALCOCO1 CAMP CANX CAPG CASK CASP8 CBS CC2D2A CCDC102B CCDC186 CCDC187 CCDC192 CCDC66 CCDC77 CCDC78 CCL5 CCM2L CCNL2 CD200 CD44 CD59 CD6 CD96 CDC25C CDC42 CDC42BPA CDK18 CDRT15L2 CEACAM1 CEACAM19 CEMP1 CENPS CENPS-CORT CEP164 CEP57L1 CES4A CETN1 CFAP119 CFAP45 CFAP47 CFAP57 CFAP92 CGA CGB7 CGRRF1 CHMP4A CHRDL2 CHRM1 CHRNA4 CHST12 CHST5 CIMAP1B CIMIP6 CIPC CIRSR CLCN3 CLCNKB CLDN18 CLEC4A CLIP1 CLP1 CLRN3 CMIP CMKLR1 CMPK2 CMTM3 CMTR2 CNBD1 CNDP1 CNDP2 CNGB3 CNOT8 CNR1 COL13A1 COL19A1 COL25A1 COL4A1 COL4A5 COQ8A COX7B2 CPA4 CPA6 CPEB3 CPNE4 CPVL CRACDL CREB3L3 CREM CRIP3 CRLF2 CRP CRYAB CRYM CSF1 CSF3 CSMD2 CTNNAL1 CTNNB1 CTRB2 CTSB CTSE CTTNBP2 CTU2 CTXN3 CUL3 CXXC5 CXorf51A CXorf51B CYB5D2 CYCS CYP7A1 DAPK1 DCN DDIT4L DDX23 DDX3X DDX5 DECR2 DEFA4 DEMA1 DHRS7 DHRS7C DLAT DMAP1 DMBX1 DMC1 DMD DMPK DMTN DNAH14 DNAH2 DNAH8 DNAI4 DNAJC18 DNALI1 DNM1 DNPEP DPP8 DRC1 DRC3 DRD5 DSN1 DUSP13B DXO DYDC2 DYM DYRK4 EBF4 ECE2 ECT2L EDA2R EEF1D EFCAB12 EFR3B EFTUD2 EGFLAM EGFR EGR2 EHBP1 EHMT1 EI24 ELAC2 ELAVL2 ELFN1 ELMO2 ELP4 EMC4 EML2 ENO1 ENTPD2 EPB41 EPB41L2 EPB41L3 EPB42 EPGN EPN2 EPN3 EPS8L1 EPYC ERBIN ERC2 ERGIC2 ETS2 EXTL3 EYA1 EYA4 EZH1 F13A1 FAIM2 FAM133A FAM156A FAM177B FAM178B FAM9B FAM9C FANCL FASTK FBN3 FBP1 FBXL19 FBXW10 FCGR3A FCN2 FEZ2 FFAR1 FFAR3 FGF1 FGF12 FGFR1 FGFR2 FGFR4 FHL1 FLG2 FLT1 FN1 FNDC5 FOLR1 FOXI1 FOXP2 FOXR2 FPGS FSHB FUT2 FXYD2 FYB1 G2E3 GABRP GALK2 GALNT11 GALNT3 GANC GASK1B GATA1 GCM2 GDPD3 GET4 GFAP GGACT GGT1 GH2 GHDC GIGYF2 GIMAP5 GIMAP6 GJB3 GLDN GLIPR1L2 GLOD4 GLRX GNAI1 GNPDA1 GOLGA6A GOLGA6D GPER1 GPHN GPN1 GPR108 GPR149 GPR174 GPR42 GRAMD1B GRAMD4 GRB10 GRIP1 GRM8 GSAP GSG1 GSTA4 GTF2H3 GUCY1B1 GZMH GZMK HACL1 HAL HAP1 HAPLN1 HAS3 HCRT HCRTR1 HDAC1 HDAC8 HEPH HEPN1 HERPUD1 HIVEP3 HJURP HLA-DQA2 HLA-DQB2 HOPX HOXA7 HPCA HRH2 HSCB HSD11B1 HSD11B1L HSD3B1 HSH2D HTR1E HTR7 HVCN1 HYAL1 ICA1L ICAM2 IER2 IFI16 IFITM1 IFITM10 IFNGR1 IGFLR1 IGSF10 IGSF6 IL17F IL2RG IL33R IL36R IL6 IL7 IL9R INPP4B INPP5F IPO5 IRAG2 IRF3 IRX3 ISG15 ITGA6 ITGAE ITGB2 ITGB3BP ITGB5 ITGB7 ITLN1 ITPK1 IZUMO4 JAZF1 JRK KANSL1 KBTBD2 KCNA2 KCNC1 KCNC2 KCNE1 KCNH7 KCNIP1 KCNIP2 KCNJ15 KCNJ5 KCNMB1 KCNQ3 KIAA1671 KICS2 KIF1A KIF3A KIF5A KIF6 KIFC2 KIZ KLF16 KLHDC7B KLHDC9 KLK10 KLK13 KLRB1 KRIT1 KRR1 KRT13 KRT15 KRT74 KRTAP10-4 KRTAP10-7 KRTAP19-5 KRTAP20-1 L3MBTL4 LARS2 LAT LAT2 LBH LCA5L LCN2 LCN6 LDLRAD1 LETM2 LETMD1 LGALS12 LGALS8 LGI4 LIAT1 LIG1 LILRA2 LIPF LIPH LMBRD1 LMNTD1 LMO7 LOC107983987 LRP2BP LRRC49 LSP1 LST1 LTBP4 LUC7L3 LUZP4 LY6E LY6G6F LYAR LYL1 LYPD4 LYPD8 LYRM9 LYSMD4 LYZL6 M6PR MACROD2 MAD2L2 MAGEA2 MAGEB17 MAGEC2 MAL MAP2 MAP3K19 MAP3K7CL MAP4K4 MAPK10 MAPKAPK5 MAPKBP1 MAPT MARK3 MARS1 MARVELD3 MATN4 MATR3 MBP MBTD1 MCEMP1 MCM4 ME2 MED27 MEF2C MEIS1 MEIS3 METAP1 METAP2 MFSD12 MFSD6L MGAT4C MIA2 MICAL1 MICAL2 MIER1 MIF4GD MIMS1 MKLN1 MKNK1 MKRN3 MLH1 MLLT10 MMAA MMP7 MMRN2 MOSPD1 MPND MPP2 MPP4 MPV17 MPV17L MRGPRX3 MROH2A MROH2B MROH6 MRPL4 MRPS35 MS4A10 MSRA MT1E MTLN MTM1 MTMR1 MTRES1 MTX2 MX2 MYCBPAP MYH10 MYL5 MYO10 MYOM3 MYPN MYT1L MZB1 N4BP2L1 NAA60 NAALAD2 NAB1 NANOS3 NAPEPLD NAPSA NARF NBEA NBPF26 NBPF6 NBPF9 NCALD NCKAP5 NDRG1 NDUFA6 NDUFC1 NEB NEFM NEMF NEURL3 NFIA NFIB NFKB1 NFKBIZ NHSL2 NLE1 NLGN4Y NLRP1 NME8 NOP2 NOS1 NOSIP NOTCH2 NPIPA5 NPIPB4 NPIPB7 NPR3 NR4A2 NRG3 NSD2 NSMCE1 NTM NTN5 NTRK1 NUMBL OAS1 OBSCN OLAH OPALIN OPRM1 OR10A6 OR13C8 OR2AT4 OR2C1 OR2L2 OR2L5 OR51A4 OR51B2 OR52R1 OR56A1 OR5AU1 OR5H1 OR5H14 OR5H6 OR7A17 OTUB1 OXR1 PABPC1L PACSIN2 PALM PALM2AKAP2 PAM PAMR1 PARN PARP10 PARP12 PAX3 PAX6 PAX8 PAX9 PCBP3 PCCB PCDH12 PCDHB12 PCDHGB7 PDE2A PDLIM2 PDLIM5 PDPR PELI2 PEX5L PFKFB2 PFKFB3 PGAP2 PHETA1 PI15 PIK3R6 PIPOX PITX2 PJVK PKIA PLAAT5 PLAT PLAUR PLCB2 PLCG2 PLCH2 PLD1 PLEKHB2 PLEKHG3 PLIN4 PLXDC2 PNCK PNLIPRP3 PNMA5 POGLUT1 POLR1D PON1 PPA2 PPARG PPEF1 PPFIBP2 PPIP5K2 PPM1N PPP1R13B PRAG1 PRC1 PRDM10 PRDM15 PRDM2 PRDM8 PRKAR1B PRKCD PRKCH PRMT2IP PRMT5 PRODH PROM2 PRORP PRPF31 PRRG1 PRRT1B PRUNE2 PRXL2B PSG11 PSG4 PSG7 PSG8 PTAFR PTGER3 PTK6 PTPN4 PTPN5 PTPRC PTPRN PUDP PYY QRFPR RAB17 RAB7A RAC2 RAET1L RAI2 RALGAPA2 RARB RASGRP2 RASGRP4 RASSF1 RBBP8NL RBFOX1 RBFOX3 RBM11 RBM15 RBM33 RBMS3 RCAN1 RDH8 REM2 RETSAT RFC4 RFX2 RFX3 RGMA RGPD8 RGS4 RGS8 RHAG RHBDD1 RHOH RIF1 RIOK3 RIPOR2 RMDN2 RNASE10 RNASE8 RNF13 RNF133 RNF208 RNF222 ROBO1 RP1 RPE65 RPL10 RPL13 RPL18A RPL23 RPL27 RPL36A-HNRNPH2 RPL4 RPL7 RPL9 RPS6KA1 RPS6KA3 RPS6KC1 RRH RRM1 RRM2B RSPH14 RTN4R RUNX1T1 RXRG RYR3 S100PBP SACK1E SAMD9L SAP18 SAR1A SAXO4 SCARF1 SCEL SCG5 SCIN SCMH1 SCN10A SCN1B SCN3A SCN8A SCNN1G SDR16C5 SEC24D SECTM1 SELENOV SELP SEMA3A SEMA4G SEMA6D SERPINA1 SERPINB13 SERPINB6 SESN3 SETDB1 SFTPB SGO1 SGSH SH3GL2 SHC1 SHOC1 SHQ1 SHROOM4 SI SIGLEC9 SIN3A SLAIN1 SLC10A7 SLC11A2 SLC13A5 SLC25A23 SLC25A41 SLC26A11 SLC26A8 SLC2A14 SLC30A6 SLC34A3 SLC37A1 SLC37A2 SLC39A1 SLC41A3 SLC44A4 SLC47A2 SLC5A4 SLC5A8 SLC6A13 SLC6A20 SLC7A7 SLC9A6 SLC9B1 SLCO1A2 SMAD3 SMARCE1 SMCO2 SMIM24 SMIM34 SNED1 SNRPN SNU13 SNX1 SNX11 SNX29 SOCS2 SOX5 SP100 SP3 SP8 SPARC SPATA31E1 SPATA6 SPDYE1 SPDYE16 SPDYE3 SPECC1 SPI1 SPINK6 SPPL3 SPRR2E SPTAN1 SPTBN4 SRP19 SRP68 SRPX SSU72L3 ST3GAL3 ST6GAL1 ST7 STARD8 STAT1 STIM1 STIM2 STK16 STK3 STK4 STON1 STPG1 STPG4 STRN STX17 SUB1 SUCO SULF1 SUN1 SURF4 SWT1 SYBU SYCE3 SYNE2 SYNGAP1 SYNGR3 SYNPO2 SYVN1 TAAR6 TAC1 TACC1 TAF11L7 TAF1D TAF4 TAF7 TAL1 TAMALIN TAS2R1 TAS2R9 TBC1D19 TBC1D22A TBC1D2B TBC1D8B TBCA TBK1 TBX4 TBX6 TBXAS1 TCF7 TDRD5 TEX46 TFDP2 TGIF2LY TGM6 TIGIT TIMP1 TINAG TINAGL1 TJP2 TLK1 TLR1 TMBIM1 TMC1 TMEM130 TMEM139 TMEM182 TMEM217B TMEM218 TMEM220 TMEM230 TMEM26 TMEM63B TMIE TMPRSS3 TMPRSS5 TMPRSS9 TNIP3 TNNT2 TNNT3 TNS1 TNS3 TOM1L1 TP53 TP53I11 TPM4 TRAPPC2 TREM1 TREML2 TRIM46 TRIM49D1 TRIM60 TRIM64B TRIM68 TRMT1 TRPV1 TSNARE1 TSPAN12 TSPAN19 TSPO2 TTC12 TTC39A TTC6 TXNL4A TXNL4B UBAP1 UBE2D3 UBE2F UFSP2 UGT2B7 UIMC1 USF3 USP17L19 USP17L21 USP44 UTS2B UTY VAMP8 VEPH1 VNN2 VSTM5 WASF1 WDFY3 WDR27 WDR35 WDR38 WDR5 WDR6 WDR64 WFDC10A WIPF1 WNK2 WNT16 WNT7A WSB1 WT1 XIAP YBEY YTHDF3 ZBTB7C ZDHHC14 ZEB2 ZFAND1 ZFAT ZG16B ZMYM3 ZMYND8 ZNF133 ZNF239 ZNF253 ZNF268 ZNF292 ZNF311 ZNF346 ZNF347 ZNF395 ZNF471 ZNF479 ZNF516 ZNF528 ZNF556 ZNF560 ZNF615 ZNF641 ZNF683 ZNF7 ZNF707 ZNF728 ZNF836 ZNF84 ZNFX1 ZP2 ZPR1 ZSCAN30
Column: ADVS-12-e12385-s012.xlsx-mRNA_UV_cluster_5-gene_id

Genes (1119): ABCA12 ABCA7 ABCC6 ABCC9 ABCG8 ABHD1 ABHD18 ABHD2 ABI3BP ABLIM2 ABLIM3 ABR ACAA1 ACADVL ACCSL ACKR2 ACLY ACP2 ACSL6 ACSS2 ACVRL1 ADAM10 ADAM33 ADAMTSL4 ADAP2 ADCY10 ADCYAP1R1 ADGRD1 ADGRE2 ADGRG1 ADH7 ADM ADPRHL1 ADRA2B AFAP1 AFF3 AGK AGL AGO1 AGR2 AHCYL2 AK4 AKAP4 AKAP6 AKAP8L AKT2 AKTIP ALDH1A2 ALDH7A1 ALDOB ALDOC AMN1 AMT ANAPC10 ANKRD2 ANKRD36 ANKS6 ANO4 AP1B1 AP2M1 APC2 APCS APOBEC4 APOO APTX AQP1 ARF1 ARFGAP1 ARFGAP2 ARG1 ARHGAP30 ARHGAP4 ARHGAP9 ARHGEF16 ARID1A ARIH2 ARL1 ARMC6 ARMS2 ARSG ASAH1 ASAP3 ASCL1 ASGR1 ASL ASS1 ATF2 ATF3 ATF7 ATG101 ATG13 ATG9B ATP5PB ATP6AP2 ATP6V1H ATP7A ATP8B4 AURKC AXDND1 AZI2 B3GALNT1 B9D1 BCAN BCL11B BCL2L11 BCL2L14 BDKRB1 BECN1 BHLHE22 BIRC7 BIVM BLOC1S6 BMAL1 BMPR1B BRINP3 BSCL2 BTBD3 BTD BTN2A2 C11orf21 C12orf56 C16orf54 C16orf86 C17orf67 C1RL C2 C21orf91 C8orf33 C8orf34 C8orf89 CA7 CABCOCO1 CABYR CACNA1C CACNA2D3 CALCA CALCOCO1 CAMP CANX CAPG CASK CASP8 CBS CC2D2A CCDC102B CCDC186 CCDC187 CCDC192 CCDC66 CCDC77 CCDC78 CCL5 CCM2L CCNL2 CD200 CD44 CD59 CD6 CD96 CDC25C CDC42 CDC42BPA CDK18 CDRT15L2 CEACAM1 CEACAM19 CEMP1 CENPS CENPS-CORT CEP164 CEP57L1 CES4A CETN1 CFAP119 CFAP45 CFAP47 CFAP57 CFAP92 CGA CGB7 CGRRF1 CHMP4A CHRDL2 CHRM1 CHRNA4 CHST12 CHST5 CIMAP1B CIMIP6 CIPC CLCN3 CLCNKB CLDN18 CLEC4A CLIP1 CLP1 CLRN3 CMIP CMKLR1 CMPK2 CMTM3 CMTR2 CNBD1 CNDP1 CNDP2 CNGB3 CNOT8 CNR1 COL13A1 COL19A1 COL25A1 COL4A1 COL4A5 COQ8A COX7B2 CPA4 CPA6 CPEB3 CPNE4 CPVL CRACDL CREB3L3 CREM CRIP3 CRLF2 CRP CRYAB CRYM CSF1 CSF3 CSMD2 CTNNAL1 CTNNB1 CTRB2 CTSB CTSE CTTNBP2 CTU2 CTXN3 CUL3 CXXC5 CXorf51A CXorf51B CYB5D2 CYCS CYP7A1 DAPK1 DCN DDIT4L DDX23 DDX3X DDX5 DECR2 DEFA4 DEMA1 DHRS7 DHRS7C DLAT DMAP1 DMBX1 DMC1 DMD DMPK DMTN DNAH14 DNAH2 DNAH8 DNAI4 DNAJC18 DNALI1 DNM1 DNPEP DPP8 DRC1 DRC3 DRD5 DSN1 DXO DYDC2 DYM DYRK4 EBF4 ECE2 ECT2L EDA2R EEF1D EFCAB12 EFR3B EFTUD2 EGFLAM EGFR EGR2 EHBP1 EHMT1 EI24 ELAC2 ELAVL2 ELFN1 ELMO2 ELP4 EMC4 EML2 ENO1 ENTPD2 EPB41 EPB41L2 EPB41L3 EPB42 EPGN EPN2 EPN3 EPS8L1 EPYC ERBIN ERC2 ERGIC2 ETS2 EXTL3 EYA1 EYA4 EZH1 F13A1 FAIM2 FAM133A FAM156A FAM177B FAM178B FAM9B FAM9C FANCL FASTK FBN3 FBP1 FBXL19 FBXW10 FCGR3A FCN2 FEZ2 FFAR1 FFAR3 FGF1 FGF12 FGFR1 FGFR2 FGFR4 FHL1 FLG2 FLT1 FN1 FNDC5 FOLR1 FOXI1 FOXP2 FOXR2 FPGS FSHB FUT2 FXYD2 FYB1 G2E3 GABRP GALK2 GALNT11 GALNT3 GANC GASK1B GATA1 GCM2 GDPD3 GET4 GFAP GGACT GGT1 GH2 GHDC GIGYF2 GIMAP5 GIMAP6 GJB3 GLDN GLIPR1L2 GLOD4 GLRX GNAI1 GNPDA1 GOLGA6A GOLGA6D GPER1 GPHN GPN1 GPR108 GPR149 GPR174 GPR42 GRAMD1B GRAMD4 GRB10 GRIP1 GRM8 GSAP GSG1 GSTA4 GTF2H3 GUCY1B1 GZMH GZMK HACL1 HAL HAP1 HAPLN1 HAS3 HCRT HCRTR1 HDAC1 HDAC8 HEPH HEPN1 HERPUD1 HIVEP3 HJURP HLA-DQA2 HLA-DQB2 HOMEZ HOPX HOXA7 HPCA HRH2 HSCB HSD11B1 HSD11B1L HSD3B1 HSH2D HTR1E HTR7 HVCN1 HYAL1 ICA1L ICAM2 IER2 IFI16 IFITM1 IFITM10 IFNGR1 IGFLR1 IGSF10 IGSF6 IL17F IL2RG IL33R IL36R IL6 IL7 IL9R INPP4B INPP5F IPO5 IRAG2 IRF3 IRX3 ISG15 ITGA6 ITGAE ITGB2 ITGB3BP ITGB5 ITGB7 ITLN1 ITPK1 IZUMO4 JAZF1 JRK KANSL1 KBTBD2 KCNA2 KCNC1 KCNC2 KCNE1 KCNH7 KCNIP1 KCNIP2 KCNJ15 KCNJ5 KCNMB1 KCNQ3 KIAA1671 KICS2 KIF1A KIF3A KIF5A KIF6 KIFC2 KIZ KLF16 KLHDC7B KLHDC9 KLK10 KLK13 KLRB1 KRIT1 KRR1 KRT13 KRT15 KRT74 KRTAP10-4 KRTAP10-7 KRTAP19-5 KRTAP20-1 L3MBTL4 LARS2 LAT LAT2 LBH LCA5L LCN2 LCN6 LDLRAD1 LETM2 LETMD1 LGALS12 LGALS8 LGI4 LIAT1 LIG1 LILRA2 LIPF LIPH LMBRD1 LMNTD1 LMO7 LOC107983987 LRP2BP LRRC49 LSP1 LST1 LTBP4 LUC7L3 LUZP4 LY6E LY6G6F LYAR LYL1 LYPD4 LYPD8 LYRM9 LYSMD4 LYZL6 M6PR MACROD2 MAD2L2 MAGEA2 MAGEB17 MAGEC2 MAL MAP2 MAP3K19 MAP3K7CL MAP4K4 MAPK10 MAPKAPK5 MAPKBP1 MAPT MARK3 MARVELD3 MATN4 MATR3 MBP MBTD1 MCEMP1 MCM4 ME2 MED27 MEF2C MEIS1 MEIS3 METAP1 METAP2 MFSD12 MFSD6L MGAT4C MIA2 MICAL1 MICAL2 MIER1 MIF4GD MIMS1 MKLN1 MKNK1 MKRN3 MLH1 MLLT10 MMAA MMP7 MMRN2 MOSPD1 MPND MPP2 MPP4 MPV17 MPV17L MRGPRX3 MROH2A MROH2B MROH6 MRPL4 MRPS35 MS4A10 MSRA MT1E MTLN MTM1 MTMR1 MTRES1 MTX2 MX2 MYCBPAP MYH10 MYL5 MYO10 MYOM3 MYPN MYT1L MZB1 N4BP2L1 NAA60 NAALAD2 NAB1 NANOS3 NAPEPLD NAPSA NARF NBEA NBL1 NBPF26 NBPF6 NBPF9 NCALD NCKAP5 NDRG1 NDUFA6 NDUFC1 NEB NEFM NEMF NEURL3 NFIA NFIB NFKB1 NFKBIZ NHSL2 NLE1 NLGN4Y NLRP1 NME8 NOP2 NOS1 NOSIP NOTCH2 NPIPA5 NPIPB4 NPIPB7 NPR3 NR4A2 NRG3 NSD2 NSMCE1 NTM NTN5 NTRK1 NUMBL OAS1 OBSCN OLAH OPALIN OPRM1 OR10A6 OR13C8 OR2AT4 OR2C1 OR2L2 OR2L5 OR51A4 OR51B2 OR52R1 OR56A1 OR5AU1 OR5H1 OR5H14 OR5H6 OR7A17 OTUB1 OXR1 PABPC1L PACSIN2 PAK6 PALM PALM2AKAP2 PAM PAMR1 PARN PARP10 PARP12 PAX3 PAX6 PAX8 PAX9 PCBP3 PCCB PCDH12 PCDHB12 PCDHGB7 PDE2A PDLIM2 PDLIM5 PDPR PELI2 PEX5L PFKFB2 PFKFB3 PGAP2 PHETA1 PI15 PIK3R6 PIPOX PITX2 PJVK PKIA PLAAT5 PLAT PLAUR PLCB2 PLCG2 PLCH2 PLD1 PLEKHB2 PLEKHG3 PLIN4 PLXDC2 PNCK PNLIPRP3 PNMA5 POGLUT1 POLR1D PON1 PPA2 PPARG PPEF1 PPFIBP2 PPIP5K2 PPM1N PPP1R13B PRAG1 PRC1 PRDM10 PRDM15 PRDM2 PRDM8 PRKAR1B PRKCD PRKCH PRMT2IP PRMT5 PRODH PROM2 PRORP PRPF31 PRRG1 PRRT1B PRUNE2 PRXL2B PSG11 PSG4 PSG7 PSG8 PTAFR PTGER3 PTK6 PTPN4 PTPN5 PTPRC PTPRN PUDP PYY QRFPR RAB17 RAB7A RAC2 RAET1L RAI2 RALGAPA2 RARB RASGRP2 RASGRP4 RASSF1 RBBP8NL RBFOX1 RBFOX3 RBM11 RBM15 RBM33 RBMS3 RCAN1 RDH8 REM2 RETSAT RFC4 RFX2 RFX3 RGMA RGPD8 RGS4 RGS8 RHAG RHBDD1 RHOH RIF1 RIOK3 RIPOR2 RMDN2 RNASE10 RNASE8 RNF13 RNF133 RNF208 RNF222 ROBO1 RP1 RPE65 RPL10 RPL13 RPL18A RPL23 RPL27 RPL36A-HNRNPH2 RPL4 RPL7 RPL9 RPS6KA1 RPS6KA3 RPS6KC1 RRH RRM1 RRM2B RSPH14 RTN4R RUNX1T1 RXRG RYR3 S100PBP SACK1E SAMD9L SAP18 SAR1A SAXO4 SCARF1 SCEL SCG5 SCIN SCMH1 SCN10A SCN1B SCN3A SCN8A SCNN1G SDR16C5 SEC24D SECTM1 SELENOV SELP SEMA3A SEMA4G SEMA6D SERPINA1 SERPINB13 SERPINB6 SESN3 SETDB1 SFTPB SGO1 SGSH SH3GL2 SHC1 SHOC1 SHQ1 SHROOM4 SI SIGLEC9 SIN3A SLAIN1 SLC10A7 SLC11A2 SLC13A5 SLC25A23 SLC25A41 SLC26A11 SLC26A8 SLC2A14 SLC30A6 SLC34A3 SLC37A1 SLC37A2 SLC39A1 SLC41A3 SLC44A4 SLC47A2 SLC5A4 SLC5A8 SLC6A13 SLC6A20 SLC7A7 SLC9A6 SLC9B1 SLCO1A2 SMAD3 SMARCE1 SMCO2 SMIM24 SMIM34 SNED1 SNRPN SNU13 SNX1 SNX11 SNX29 SOCS2 SOD2 SOX5 SP100 SP3 SP8 SPARC SPATA31E1 SPATA6 SPDYE1 SPDYE16 SPDYE3 SPECC1 SPI1 SPINK6 SPPL3 SPRR2E SPTAN1 SPTBN4 SRP19 SRP68 SRPX SSU72L3 ST3GAL3 ST6GAL1 ST7 STARD8 STAT1 STIM1 STIM2 STK16 STK3 STK4 STON1 STPG1 STPG4 STRN STX17 SUB1 SUCO SULF1 SUN1 SURF4 SWT1 SYBU SYCE3 SYNE2 SYNGAP1 SYNGR3 SYNPO2 SYVN1 TAAR6 TAC1 TACC1 TAF11L7 TAF1D TAF4 TAF7 TAL1 TAMALIN TAS2R1 TAS2R9 TBC1D19 TBC1D22A TBC1D2B TBC1D7 TBC1D8B TBCA TBK1 TBX4 TBX6 TBXAS1 TCF7 TDRD5 TEX46 TFDP2 TGIF2LY TGM6 TIGIT TIMP1 TINAG TINAGL1 TJP2 TLK1 TLR1 TMBIM1 TMC1 TMEM130 TMEM139 TMEM182 TMEM218 TMEM220 TMEM230 TMEM26 TMEM63B TMIE TMPRSS3 TMPRSS5 TMPRSS9 TNIP3 TNNT2 TNNT3 TNS1 TNS3 TOM1L1 TP53 TP53I11 TPM4 TRAPPC2 TREM1 TREML2 TRIM46 TRIM49D1 TRIM60 TRIM64B TRIM68 TRMT1 TRPV1 TSNARE1 TSPAN12 TSPAN19 TSPO2 TTC12 TTC39A TTC6 TXNL4A TXNL4B UBAP1 UBE2D3 UBE2F UFSP2 UGT2B7 UIMC1 USF3 USP17L19 USP17L21 USP44 UTS2B UTY VAMP8 VEPH1 VNN2 VSTM5 WASF1 WDFY3 WDR27 WDR35 WDR38 WDR5 WDR6 WDR64 WFDC10A WIPF1 WNK2 WNT16 WNT7A WSB1 WT1 XIAP YBEY YTHDF3 ZBTB7C ZDHHC14 ZEB2 ZFAND1 ZFAT ZG16B ZMYM3 ZMYND8 ZNF133 ZNF239 ZNF253 ZNF268 ZNF292 ZNF311 ZNF346 ZNF347 ZNF395 ZNF471 ZNF479 ZNF516 ZNF528 ZNF556 ZNF560 ZNF615 ZNF641 ZNF683 ZNF7 ZNF707 ZNF728 ZNF836 ZNF84 ZNFX1 ZP2 ZPR1 ZSCAN30
Column: ADVS-12-e12385-s012.xlsx-mRNA_UV_cluster_5-gene_name

Genes (1232): ABCA9 ABCB5 ABCC1 ABI3BP ABLIM1 ABR ACADL ACADM ACHE ACO2 ACOXL ACP5 ACSBG1 ACSM4 ACTN1 ACTR3B ACY3 ADAM28 ADAM32 ADAMTS13 ADAMTS17 ADAMTS18 ADAMTS8 ADCY7 ADGRF3 ADGRG1 ADGRV1 ADH4 ADH5 AGBL3 AGK AHDC1 AHRR AHSG AIDA AIF1L AJUBA AKAP1 AKR1B15 ALDH16A1 ALDH3B1 ALDOA ALG8 AMY2B AMZ2 ANAPC10 ANK3 ANKK1 ANKMY1 ANKRD11 ANKRD18A ANKRD29 ANKRD36 ANKRD65 AP1B1 AP1G1 AP1S2 AP3B1 AP3D1 AP4S1 APEX1 APOC1 APOC3 APTX AREG ARHGAP11B ARHGAP19 ARHGAP25 ARHGAP28 ARHGEF4 ARHGEF9 ARL10 ARMC9 ARPIN-AP3S2 ARPP21 ARRB2 ARSK ASAH1 ASAP3 ASB12 ASB14 ASGR1 ASPDH ASPG ASS1 ATF7 ATG5 ATP13A2 ATP6V0A4 ATP6V1G2 ATXN10 ATXN2 AVP B2M B3GALNT1 BAALC BACE2 BANP BASP1 BAZ2B BBS4 BCAP29 BCAS1 BCL11A BCL2L11 BCL2L13 BCLAF1 BCO2 BCS1L BDH1 BDNF BEAN1 BIVM BLCAP BLTP1 BMERB1 BMPER BNIP5 BRSK2 BTBD10 BTD BTN3A2 BUB1 C10orf67 C11orf65 C14orf180 C1GALT1 C1GALT1C1L C1QBP C1QTNF8 C1S C20orf202 C2orf42 C8orf34 CA4 CACTIN CALB2 CALCOCO1 CALCRL CALM3 CALML4 CAMK1G CAMK2A CAMK2B CAMKMT CAMTA2 CAND2 CANT1 CAPN8 CAPS CAPZA2 CARD11 CARD18 CARF CASK CASP1 CATSPERG CBFA2T2 CBFA2T3 CCDC110 CCDC120 CCDC169-SOHLH2 CCDC17 CCDC187 CCDC74B CCDC91 CCHCR1 CCL14 CCL22 CCSER1 CCT6B CD163 CD244 CD276 CD300LG CD36 CD4 CD44 CD55 CD80 CD9 CDC25B CDC40 CDC42SE2 CDCA7 CDH23 CDIN1 CDK1 CDKN1A CDON CDRT15 CEACAM1 CEACAM19 CEACAM8 CELA3B CELF6 CEP112 CEP41 CERS3 CERS5 CFAP161 CFAP299 CFAP43 CFAP97 CFI CFP CGREF1 CHCT1 CHD8 CHI3L2 CHRNA1 CHST10 CIITA CIMIP6 CIROP CKAP5 CKLF-CMTM1 CKMT2 CLEC14A CLEC2D CLHC1 CLMN CLNS1A CLTRN CLYBL CMIP CMPK2 CMTM3 CNGA1 CNGA3 CNKSR1 CNOT2 COL15A1 COL20A1 COL3A1 COL4A6 COPA COPS7A COPS7B COQ9 COX4I1 COX6B2 CPAMD8 CPEB1 CPNE9 CPS1 CPSF7 CPT1A CPT1B CPVL CPXCR1 CRACDL CREM CRIP1 CROCC2 CRPPA CRYAB CRYZL1 CSAD CSF1 CSF2RB CSNK1G1 CSNK2A1 CSRNP3 CST1 CTAG2 CTC1 CTNNA1 CTSB CTSH CTXN2 CUEDC1 CYGB CYLC1 CYP1A1 CYP2B6 CYP2D6 CYP2S1 CYP46A1 CYP4F2 CYP4F3 CYRIA CYTH1 CYTH4 D2HGDH DAB2IP DARS2 DBF4B DCC DCTN1 DCTN4 DDIAS DDR1 DDX11 DDX25 DEF8 DEFB119 DENND2A DENND2B DGKI DHDH DHPS DHRS9 DHX35 DHX57 DIO3 DLK1 DMD DMRT1 DMTF1 DMTN DNAAF8 DNAH3 DNAI2 DNAJB13 DNM1 DNM2 DOC2B DOCK7 DOK4 DOK7 DRAXIN DRP2 DSG4 DTNA DTNB DTWD2 DUSP29 DVL3 DZANK1 EBAG9 EBF2 EFCAB13 EGFR EI24 EIF4A1 EIF5A2 ELMO1 ELN ENO1 ENO3 ENTPD1 EOMES EPB41 EPB41L1 EPB41L2 EPB41L3 EPHA4 EPHA5 EPHB2 EPS8 EPS8L1 ERC2 ERVMER34-1 ESPN ESPNL ESRRB ESX1 ETFA ETFRF1 ETV5 ETV7 EXOSC8 EXOSC9 EYA1 EYS F10 FAM13A FAM149A FAM184A FAM193A FAM227B FAM246A FAM76B FAM86B1 FAM90A1 FANCC FANCL FBLIM1 FBXO24 FBXO44 FBXW10B FBXW11 FCGR2A FCRL6 FER FES FFAR2 FHIP1A FIGNL1 FILIP1 FKRP FLOT1 FMC1-LUC7L2 FOLH1 FOLR1 FOXP1 FOXP2 FPGT FRMD4A FRY FSTL3 FXYD1 FXYD3 FXYD4 FYB1 GAB1 GADD45G GAL GAL3ST4 GALM GALNT14 GALNTL6 GAS2L1 GAS2L2 GAS7 GCHFR GCKR GCSAM GCSH GDA GDNF GGA1 GGA2 GGT1 GIGYF2 GIMAP6 GIT2 GJA4 GLDC GLDN GLIPR2 GLOD4 GLT1D1 GLYATL1B GMFG GNA15 GNAI1 GNAQ GNAS GNAT1 GNB3 GNG3 GNPDA1 GNRHR GOLGA4 GOLGA6L7 GOLGA7B GOSR2 GP1BB GPA33 GPBAR1 GPR162 GPR17 GPR18 GPR35 GRAMD2B GRHL1 GRIA1 GRIK4 GRIN2A GRK7 GRM7 GRN GRTP1 GTF2IRD1 GUCA1A H2AB1 H3-4 H4C16 HAS1 HAVCR1 HAX1 HDAC4 HEPACAM2 HERC6 HK1 HLA-DQB1 HLA-DRA HMBOX1 HMBS HNMT HOXA9 HOXB1 HPN HRG HSD11B1L HTR3E HVCN1 HYOU1 IFNA10 IFNA4 IFNAR1 IFNG IFNL3 IFRD1 IFT122 IGF1 IGFBP1 IGFLR1 IL13RA1 IL15RA IL17RB IL17RE IL1R1 IL20RA IL24 ILF3 INSL5 INTS12 IP6K1 IQANK1 IQCE IQSEC1 IQSEC2 IRGM ITGA8 ITGA9 ITGB1 ITGB7 IVD IVL IYD JAG2 KANK1 KAT5 KAT6B KAZN KBTBD13 KBTBD2 KCNB2 KCNC4 KCNK15 KCNMA1 KDM6A KIAA0586 KIAA0753 KIAA1217 KIF16B KIF17 KIF21B KIF6 KIR2DL1 KLC1 KLF18 KLHL24 KLHL35 KRTAP5-5 KSR1 L1CAM LALBA LAMB4 LARP1B LCA5L LCE1B LCK LDLRAD1 LDLRAD4 LEMD1 LEP LEPR LETM2 LETMD1 LGALS4 LGALS9C LHFPL7 LHX6 LIAS LIMCH1 LIMD2 LIPE LIPG LMBR1L LMF2 LMLN LPAR6 LRFN5 LRRC20 LRRC28 LRRC41 LRRC49 LRRC4C LRRC52 LRRC55 LRRD1 LRRFIP2 LSP1 LST1 LUZP2 LY6D LY6G6F-LY6G6D LY75 LYNX1 LYPD6 LYPD6B MAB21L2 MAGEA2B MAGEA6 MAGEA8 MAGEB10 MAGEB16 MAGEC1 MAGT1 MAP2K3 MAP4 MAP4K4 MAP9 MAPK10 MAPK13 MAPK14 MBD5 MBNL1 MCCC1 MCCD1 MCM4 MDFI MDM4 MED12L MEN1 MERTK METTL21A METTL5 METTL6 METTL8 MFF MGLL MICAL2 MICAL3 MINDY3 MLLT10 MLXIPL MMP2 MOB3A MOBP MORC1 MPHOSPH6 MPP1 MPP2 MPRIP MPZ MPZL3 MRGPRX4 MROH2A MRPL36 MRPL4 MRPS18C MSGN1 MSH3 MSMO1 MSR1 MTHFSD MUC12 MVK MYCN MYD88 MYH1 MYH6 MYO10 MYO1B MYO1C MYO6 MYO9A MYOG MYOZ3 MYRF MYT1 NAALADL1 NADK NAIP NANOG NAPA NASP NBPF15 NCAM1 NCBP2L NDRG4 NDST1 NDUFS1 NDUFV1 NEK6 NEU4 NFATC1 NFYC NGLY1 NLRP3 NMNAT3 NOP16 NOS1AP NOXA1 NPAS2 NPAS3 NPTX2 NRCAM NRG1 NRG2 NRXN3 NSD1 NSMCE2 NSUN6 NT5C3A NTM NTRK2 NUMBL NUPR1 NUPR2 NUTM1 NXNL1 NXPH1 OBSCN OCIAD1 ODAPH OFD1 OLFML1 OPA1 OR10A2 OR10H1 OR10S1 OR12D2 OR14J1 OR4A47 OR4E1 OR4F21 OR51A4 OR5B12 OR5K3 OR5P3 OR6B2 OR6F1 OR7C1 OSBP2 OSBPL1A OXER1 PAAF1 PABIR3 PACSIN2 PADI2 PADI6 PAGE5 PAM PANX2 PAPPA2 PARP10 PARP14 PASD1 PAX6 PAXBP1 PCBP2 PCBP4 PCDHA12 PCDHGA4 PCDHGA7 PCDHGB4 PDE2A PDE4C PDE4D PDGFB PDIA2 PDILT PDYN PERCC1 PEX11B PFN2 PGAP2 PGLYRP1 PGPEP1L PHF8 PHTF2 PHYHD1 PHYHIP PHYHIPL PI16 PICALM PIGN PIK3C2B PILRA PILRB PITPNM1 PKD2L2 PKP3 PLA2G2F PLA2G6 PLAGL1 PLCG2 PLCH1 PLEKHG1 PLEKHO2 PLP1 PLPP5 PLPPR1 PLXDC2 PLXNA4 PMEL PMFBP1 PMS1 PNPO PODNL1 POLB POLM POLR1D POMK PON3 POPDC2 POU2F2 POU5F1 POU6F2 PPARGC1A PPFIA1 PPHLN1 PPIE PPIG PPIP5K1 PPM1L PPP1CA PPP1R3E PPP2R2C PPP2R5A PQBP1 PRCP PRDM2 PRELID3A PRICKLE1 PRKAG2 PRKCH PRLR PRMT5 PRMT7 PRODH PROM1 PROS1 PRPF19 PRPF40A PRPS1L1 PRPSAP2 PRR20B PRR20C PRSS23 PRSS48 PSEN1 PSME3IP1 PTCH1 PTGDS PTH PTH2R PTHLH PTK2 PTK2B PTPA PTPDC1 PTPN5 PTPRK PTPRT PXK PXYLP1 PYHIN1 R3HDM1 RAB27A RABL2B RAD51D RAD9B RALGAPA1 RALGPS1 RANBP3L RAPGEFL1 RASGEF1B RASL10A RBM47 RBMS1 RBMY1A1 RCAN3 RDH13 REG3G REN REST RFX3 RGL3 RHBDD1 RHBDF2 RIBC1 RIC3 RIIAD1 RIMS1 RIMS2 RNASE1 RNF170 RNF4 RNF40 ROBO2 ROPN1B RPGRIP1 RPS6KA1 RREB1 RRP12 RSPH10B RSPRY1 RTF2 RTN1 RUMY1 RUMY2 RUNX1T1 RUNX2 RUSC1 RWDD4 RXRA S100PBP SALL2 SAMD12 SAR1B SARAF SARS2 SATL1 SAXO2 SBF1 SCAMP5 SCAP SCGB1A1 SCGB1D2 SCML4 SCN2A SCN3A SCN5A SCP2 SCRN3 SEBOX SEC16B SELENOW SELP SEMA4A SEMA5A SEMA6A SEPTIN2 SEPTIN3 SEPTIN4 SEPTIN9 SERF2 SERINC2 SERPINA3 SERPINA9 SERPINF1 SFTPC SGCE SH2B1 SH2D5 SH3BP5 SH3TC2 SH3YL1 SHANK2 SHC4 SHE SHISA5 SHROOM3 SIGIRR SIGLEC5 SIK3 SIMC1 SIRAL2 SLAMF7 SLC11A2 SLC17A2 SLC1A2 SLC22A24 SLC22A31 SLC25A47 SLC26A7 SLC27A5 SLC28A1 SLC30A3 SLC35A2 SLC35F1 SLC35H1 SLC39A14 SLC39A5 SLC3A1 SLC44A3 SLC49A3 SLC4A5 SLC4A7 SLC5A12 SLC5A6 SLC66A2 SLC6A1 SLC7A2 SLC7A7 SLC9A3 SLC9A6 SLC9A7 SLCO1A2 SLCO2B1 SLIRP SLITRK2 SLMAP SMAD4 SMARCA2 SMG7 SMIM11 SMIM41 SMIM8 SMPD4 SMURF1 SMYD3 SNCAIP SNTG1 SNTG2 SNX21 SORBS2 SORCS1 SORCS2 SOS2 SOST SOSTDC1 SP110 SP2 SPAG11A SPATA31G1 SPATA7 SPATS2 SPATS2L SPECC1 SPG7 SPINK5 SPIRE1 SPOCK3 SPOP SPRED2 SPTSSB SRPX2 SRRM4 SSR2 SSX5 ST3GAL3 ST6GAL1 STAC3 STAG1 STAG3 STARD10 STAT4 STAU2 STEAP1B STPG1 STRA6 STRADA STUM STXBP1 STXBP5L SUCLA2 SULF1 SULT6B1 SUMF2 SUN1 SUPT5H SV2C SYN2 SYNE1 SYT5 SYT8 TAAR9 TADA2A TAF11L4 TAF11L5 TAF1C TANGO2 TARBP2 TARS1 TBC1D3I TBCD TBL1X TBL1Y TCAIM TCF4 TCF7L2 TCN2 TESPA1 TH THPO TIMD4 TIMM50 TJAP1 TLK2 TLN2 TLR3 TMC1 TMCC1 TMEM179 TMEM182 TMEM187 TMEM218 TMEM232 TMEM253 TMEM275 TMEM278 TMEM59 TMEM59L TMEM79 TMEM91 TMEM94 TMEM98 TMIGD2 TMPRSS11D TNFAIP2 TNFRSF14 TNFSF13 TNFSF8 TNIP3 TNNI1 TNNT1 TNRC18 TNS1 TNS4 TOGARAM1 TOM1 TOMT TOP1MT TOX2 TOX3 TPCN1 TPK1 TPM4 TPST1 TPTEP2-CSNK1E TREM2 TRHDE TRIM17 TRIM22 TRIM54 TRIM55 TRIM6 TRIQK TRIT1 TRPM8 TSACC TSPAN11 TTBK1 TTBK2 TTC12 TTC23L TTC29 TUBD1 TXNRD1 UBC UBE2B UBL7 UBR3 UBTF UBXN7 UNC119 UNC13A UNC80 UNKL USHBP1 USP17L8 USP29 USP54 UTF1 VCF1 VIP VNN2 VPS13B VPS45 VSTM2L VSX1 VWCE VWDE WARS1 WASHC2C WBP2 WDR37 WDR45 WDR46 WDR49 WDR74 WDR87 WEE2 WNK1 WNK2 WNT10B WSB1 XCL1 YAE1 YBEY YES1 YIPF6 YTHDF2 ZBBX ZBTB14 ZBTB20 ZBTB32 ZBTB33 ZBTB7C ZC3H6 ZC3H7A ZDHHC11B ZDHHC3 ZDHHC9 ZEB1 ZFAND4 ZFAT ZFP30 ZMYM1 ZMYND10 ZMYND15 ZMYND8 ZNF138 ZNF195 ZNF264 ZNF268 ZNF3 ZNF331 ZNF347 ZNF385B ZNF417 ZNF451 ZNF479 ZNF480 ZNF521 ZNF529 ZNF550 ZNF559 ZNF570 ZNF571 ZNF575 ZNF585B ZNF613 ZNF618 ZNF658 ZNF80 ZNF83 ZNF839 ZNF875 ZSCAN18 ZSCAN2 ZSCAN21 ZSCAN5A ZWILCH
Column: ADVS-12-e12385-s012.xlsx-mRNA_UV_cluster_6-gene_id

Paper: PMC12376587 (part 4 of 6)
